Paper: PMC9926280
Gene lists read by software from the paper's tables and supplementary files (Rummagene). Names were converted to human gene symbols, whatever the organism studied; row order is not kept.

Column: pnas.2215449120.sd03.xlsx-Sheet1-Dataset_S3
Caption: Dataset S03 (XLSX)  Click here for additional data file
Genes (1196): GNA15, LIMS2, PRKAG2, STK35, TRIO, SCUBE2, FAM193A, IFFO1, ZNF697, ZSCAN20, RPTOR, TMEM98, UTRN, TNFAIP1, ACSBG1, BACH2, R3HCC1, VAC14, FSAF1, GSTZ1, DLC1, PNP, SRSF2, SAMD4A, CPNE7, GSG1, APBB2, SPC24, CYCS, ABHD2, TES, WDR74, RRP12, CYP51A1, NAXD, NFATC2, KLC1, GFAP, ATP5PD, PITPNM3, RNF4, ETS1, STK40, HOOK2, MNT, VPS37B, SQSTM1, TMPRSS6, SLC25A19, ARHGAP25, PTK2B, FOXP1, PRPSAP1, ZFPM2, ANKRD2, PLXNA4, UBALD1, LAMA3, PTPRE, DAPK3, CSRNP1, FRMD5, CMSS1, SCAMP5, RNFT2, PROC, PXDN, SGTA, MARCHF10, GAS2L1, ZBTB42, MOCS3, TMEM217, FHL3, CATSPERG, ZBTB5, SPTY2D1, ACOXL, WDR1, MYH10, ACTN4, PSME3IP1, TP53INP2, GARNL3, MRPL54, FOXN1, ATF4, KCTD2, JAK2, CFAP96, SCD5, MTRF1L, TIMP2, SCARB1, C2CD2, ITGA6, RGS3, FOXN3, RGS20, ARHGEF40, SPTBN1, AMPD2, PFKP, PRAG1, TGM4, ASB7, MACF1, CD151, CDKAL1, ENG, KCNMB2, VOPP1, CDK6, BCAN, HROB, JUP, GAS6, DYNLT1, EIF4B, ALOX5AP, GRAMD1B, ZSCAN31, ITGB5, NSMF, GLYCTK, MXRA7, SLC6A6, LMNA, ZNF215, ZBED11, MAPRE2, PALLD, RIN1, COQ8B, SSU72, CCDC9B, ORC2, PRDM5, C11orf58, S100PBP, EML2, RBPMS, IGF1R, PLGRKT, SERPINE1, STX3, CASP7, MICALL2, FOSL1, BMF, CHCHD6, TLE2, OMA1, PLTP, IMPDH2, PLXNA3, ADAM12, DLEC1, SH2D4A, ANKRD10, PTHLH, SPDL1, ABLIM1, IFT122, CACNG6, TOMM40, NKD1, RELL1, USP31, NCOR2, KCTD21, CLMP, SLC35E4, SSH1, PHLDB1, ZNF76, MYH9, MROH8, VPS53, IL36R, ADGRF3, MBNL2, SP1, COQ7, TMEM18, DENND3, CAVIN2, KLHL26, PNPLA8, CRTAM, PGCKA1, SLC43A3, NDRG1, ANTXR2, RTN4, NFKB2, RMI2, EML1, TBC1D1, LMBR1, NAGK, SNCG, HDAC8, STARD13, GLIS1, PCCA, NDUFAF4, DUSP16, CCER2, S100A6, APBB3, ABCB8, MTERF3, EFEMP1, TNFSF18, TSC22D2, UQCC1, COL4A2, TINAGL1, SRGAP2C, SACS, PATL1, BACE2, ATG10, PLB1, SCAF11, SLC25A45, COLGALT2, DDX42, TCAIM, XKR8, SH2B3, ADGRV1, PIP5K1C, BCL9L, AR, PKM, TBC1D2B, AP3D1, MANBAL, CIT, SIAH1, DLG3, MYEOV, ETV4, TMBIM6, CDK4, NRDC, SLC26A2, CUX1, CSNK1D, NSMCE2, CDS2, MTFP1, FLCN, HNRNPUL1, PER1, GNAZ, TYK2, ZBTB38, CTDNEP1, SNED1, ANO6, SMAD3, GPR84, MAFA, DRC8, MPV17, C11orf68, NR4A3, SNX9, IRAG1, IQSEC1, CYFIP1, GTPBP2, PEX5, DRD3, SH2D5, FBLN1, HNRNPL, POPDC2, SLC38A1, TK2, SYT17, PTPRD, RANGAP1, DUSP15, DCAF5, MCM10, SPON2, KIAA0319L, CAMK2D, CTDSPL, HIBCH, PIP4K2A, TBC1D25, CREB3, STN1, C8orf58, INO80C, ARFRP1, ZNF341, ITGB1, PCNX2, SAMD12, ATG16L2, WDR12, EVA1C, MAP3K2, RAB40C, HPS1, FMC1-LUC7L2, MYLK3, BMAL1, MALL, ZNF449, MCPH1, TRIP13, PSG7, DGAT2, RARA, INSIG1, ID3, MYL11, MICAL2, TRIP6, ARHGEF7, PDLIM4, TNFRSF1A, CSNK1E, MACO1, USP3, MYO9A, CD63, CREM, CARD19, ZNF335, SLC50A1, ADCY8, C6orf141, PXN, CDC42EP1, FILIP1L, CIB1, TENT5A, ROBO3, SLC29A3, ATP11A, SASH1, SLC9A5, GABARAPL1, DSCAML1, ST7L, DNAJB5, STK17A, ABLIM3, TGFB2, OLFML2A, SMYD4, GNA12, LMBRD1, GLRX2, ENSA, TCF7L2, UNC5A, WSCD1, EMSY, PREX1, XRN2, ANKRD55, LRIG1, LTB4R2, FBXO11, MAP2, PRSS23, LDLRAD3, PURB, KLF9, COL6A1, USP35, CACYBP, PLEKHJ1, MYADM, TINAG, MSL2, ZNF7, BSDC1, ANKRD28, TJP2, CNTNAP3, TRIB3, SLC25A25, SLC60A1, BHLHE40, YWHAQ, ADK, SH3TC1, FOXO1, SGCE, KBTBD3, POU2F2, NPHP3, ELN, GNAI2, XPOT, YPEL5, S100A16, HPCAL1, TRIM8, COL16A1, SLC25A28, NNMT, CEP250, CD93, DYNC1H1, MECP2, ERRFI1, ITGA3, LIMK1, RBM20, TRIM47, SPRED2, ID1, SIPA1L3, TAF1B, SPATA1, RXRA, DSTN, EGFR, CAPZB, NIFK, PGPEP1, ZNF219, ANKRD44, KATNB1, ETV6, GRAMD1C, LIMS1, SSC5D, PTPN14, RAP2B, EIF2S1, BTBD16, ARID1A, ARL6IP5, LETM2, KDM6B, TMOD3, KCNC1, TSPAN15, E2F7, KMT5C, TCEA2, RHOJ, RAB32, ZBTB20, SGK1, MARCHF2, SMAD6, DNER, AVL9, STX12, DOCK4, LRTOMT, MICALL1, NEK6, AHDC1, TACC2, HMBOX1, MAFF, SLC9D1, ENKUR, MAST2, ZFP36L1, ME3, RASSF4, BAHCC1, ERCC1, TLN2, VASP, ORMDL3, ZHX3, NAB1, TWIST2, TMEM200C, CNDP2, B3GALNT2, ZBTB7A, MBP, JUN, GBE1, TENM2, GNA13, CHMP3, TNFSF4, PHKB, AP1AR, RALA, TMOD1, TSTD2, EGFLAM, PTPN5, ASCC2, TOM1, EIF2S2, PCNP, ARID1B, APP, CMKLR1, MTHFD1L, TTLL1, TNFRSF11B, DBN1, ATG7, WDR4, TRUB2, ACAD9, SHC4, GPR3, PSMD9, SEPTIN9, BCAR1, THBS1, TEAD1, NKIRAS1, ENC1, DDX21, PLCD3, ASAP2, BBC3, SIVA1, AHNAK2, MYL6, OSGIN1, PTPN23, GADD45A, COA1, RPS15A, AKNAD1, HDAC9, SVIL, LPIN1, GARIN5A, PARP4, NFIB, PITRM1, ARL11, NR4A1, S100A10, CIC, FSTL4, BCKDHB, ZNF407, GRK5, MIER1, GAPDH, THEM4, BAIAP2, GATAD2A, CNN3, LHFPL7, FRMD4A, ANKS1A, XXYLT1, MRPL33, GUK1, CAPN2, SLC35A5, PJA2, OR8B8, TTYH3, CATSPERE, CRADD, SH3BP4, C3orf52, XRCC6, NARF, MIDN, KIAA0513, RAMP1, ADNP2, WSB1, PARP2, KMT2E, AGAP1, RXFP4, SLC4A1AP, DPT, AFAP1, SIGMAR1, ELOVL1, LDLR, SFMBT2, PAX8, TMEM127, TOMM6, PPP2R5E, FBXO31, BCAT1, ELK3, EFHC1, RAD51B, TPP1, SLC25A51, SLC22A4, STX1A, BTBD19, ZCWPW1, CNOT12, DAP, ADORA2B, TIPRL, CABLES1, BLOC1S2, CACNA1C, TLR4, ASAP1, IPO13, ZBTB17, GYPC, GNG12, TUBA1A, RNF19A, SLC9A8, LEKR1, TXN, ZNF827, ERG, PHLDA2, ATM, NUAK1, BRD4, POGLUT3, LASP1, JAM3, LAMA2, SAE1, NFIC, DIS3L2, ESRRA, GPBP1, CAB39, SESTD1, TMEM260, TOX2, GLI2, TNFSF8, NPHP1, ACTR1A, ACVRL1, PLAUR, GABRR2, MOV10, GRAMD4, RFX2, LAMA5, PSG11, XPC, NOD1, NCOA3, GNG10, DPY19L1, ERGIC1, CACNA2D4, CUBN, STRA6, POLD4, TNFRSF10A, ARVCF, AP2M1, SORCS2, TGFBI, EEF1AKMT3, ST3GAL6, TBC1D16, PIEZO2, PSCA, FLT1, NT5E, CLCN6, IFRD1, ABHD11, DUSP4, RRAS, C11orf91, ANGPT4, OPA3, NR1D1, ADAMTSL1, CLU, RBMXL1, FTCD, PPL, POMT2, NR4A2, REXO2, CNKSR3, GNB1L, ADGRG1, HTR7, CHD9, SPMIP3, SSR3, SLX4IP, MCF2L2, BPHL, TTC23, VWF, MRPL1, SSPN, TFEB, STRA8, MEF2A, EIF5A, LDB2, C19orf81, C10orf143, SH3GL1, DST, SLC22A23, SARAF, CFAP57, CNST, ATF3, MTMR3, DDX3X, BIN3, MIB2, RMND1, GRHL2, ARRDC2, FRRS1, ITPRIPL2, NAA80, ITPR2, DRAM1, DNAJC16, BCL2L10, DUSP6, PISD, TMEM63C, SLC45A3, PPP1R12B, ARG2, CAMK2B, CYRIA, MAP2K3, PTH1R, MELK, GAB2, ALKBH5, SEMA4C, PAG1, RNPEPL1, CDKN1A, NOP53, MYO1B, UTP25, ANKRD1, GPX4, CFAP54, VGLL4, RGS9, MAPK1IP1L, GAGE12B, GMPR, LPP, WWTR1, LRP1B, ANKRD11, CIRBP, FOXA2, ADGRL2, SAP30BP, PPM1F, ESYT1, NOX4, LRMDA, ZMIZ1, NANOS3, FXYD2, IKBKB, FOS, JAK1, XKR7, ARSJ, RASSF1, MPG, MYO7A, VAMP5, ARHGEF17, CARS2, RAB11A, AMPD3, FOSL2, PADI1, PACSIN2, ILDR1, TIPE3, TMEM242, CREB5, ENTPD8, SLC39A1, RASA3, DPYSL2, AKR1E2, PDLIM7, P2RX4, ATP2B4, ANO4, ZNF618, RBPJ, PHLDA1, PLA2G6, DCBLD2, FBXO5, DGKD, DHRS12, NUBP1, CMC2, ARAP3, MSANTD3, ARMC5, ZNF32, ANK1, SLC19A1, GPN1, PRR36, RRM2, PDE4D, CCDC141, IFFO2, S100A2, CMTM6, NAV2, CACUL1, RAPGEF6, ISG15, EPHA2, CD34, ARSI, PARD3B, RAP1GAP, COL12A1, C6orf62, PRR12, PGD, MYO9B, GZF1, SOCS3, MLH1, RNF44, FBXO27, MYOM1, SYCE1L, MEGF6, SRGAP1, HSPB8, ACD, WEE1, LZTS2, ABHD12, ANKRD46, GRIN2D, LTBP3, GPR137C, OSBPL3, GRK6, PEDS1-UBE2V1, BEST3, GSTO2, CHAF1B, TMTC4, PRKCH, ALDH6A1, PDLIM1, TTC7B, ING1, TXNRD1, TFB1M, FNBP4, BACH1, HDAC10, USP9X, DLGAP1, DUSP7, DHRS3, GCHFR, PTPA, INF2, HSPA13, TRMO, CHTOP, LRRFIP1, XRRA1, NEDD4L, MTMR2, IRGQ, GABBR2, PRMT1, NRARP, SYNJ2, LNP1, PAFAH1B1, TSPAN11, FNDC3B, LOXL2, MAPRE1, SPATA13, TMCC2, SYF2, VIM, KSR2, SPAAR, BCL11B, NEDD9, TXNDC5, TNFRSF12A, PITPNM2, DNMBP, HIP1, THRAP3, DEPDC5, COG5, SHMT1, WLS, FOXK1, SDHB, RUNX1, TNIK, ROBO4, ITPRIP, SEC14L1, NPRL3, MYPN, AP3M2, GHITM, ZNF277, PCSK6, GPR137, GLS, ERICH1, VWA3B, PPCDC, EMP1, ZNF384, SMOX, MAP2K6, HECTD2, AXL, RIN2, MCC, USP22, MRTFA, CORO1C, OSBP2, ICAM2, UBE2H, MAFG, SDC4, PLXNA2, RASGRF1, DIP2B, GLRX3, ELL, DNASE1L1, SUPV3L1, FNIP1, FAM174B, SHB, PTGS1, PTPRH, MEDAG, MYO1E, TTC7A, EVI5, SLC25A37, SENP2, TAGLN2, NLRP1, CLNK, FAT4, IL15RA, MYOF, OXSR1, NEURL1, RABAC1, FHOD1, CASP9, CENATAC, VMP1, STK32B, ZC3HC1, SEMA5B, PLEKHG4, KIAA1671, ANXA2, DAGLA, JAG1, PLK3, TRIB1, PDGFB, SERINC5, DGLUCY, PRELID2, BCL3, GLIS3, MKLN1, PDGFRL, SLC35F2, PAQR3, MPRIP, TRAK1, HIGD2A, MAPKAPK3, GSN, KPNA2, PIK3R1, ANK2, COL7A1, EIF1, COL22A1, LRP11, CDH5, FNDC7, TRAPPC6A, ATP9A, SHTN1, STAB1, DCUN1D3, HAUS8, PRC1, CRY1, BCL6B, PPM1B, MYC, TBPL1, ANKRD37, OTOS, ATP5MC1, RAPGEF3, ZNF543, RPS6KA2, GSR, USP36, ISG20, PPP1R15B, SMG9, NSMCE1, SEMA4F, HECW2, EXD3, PRMT2IP, IQCJ-SCHIP1, PLA2G4C, RHOC, ATP6V0A1, DUSP5, EIF3E, SUFU, NAP1L1, MIDEAS, AOPEP, TARBP2, MMS19, NIBAN2, SH3TC2, KAT6B, CYB5D2, PSAP, INTS7, PPP2R5B, ADAP1, TRAPPC3, ELAPOR1, GPRC5A, ERI1, MTREX, SCYL3, TNPO1, IRF2BPL, COX18, EEF1E1, NGEF, TPM4, DNAJC13, FHAD1, HS6ST1, GSK3B, ECE1, PCID2, ESYT2, SPATS2L, APIP, JADE2, LAMC1, PLD1, DAB2IP, INPP5A, GGT1, DUSP1, CCDC97, BAZ2B, GRIN2C, MAFK, CIDEA, DYNLRB1, CCDC157, AGO2, TRAF4, PRKAG3, CALCRL, COMT, BIRC2, ABITRAM, TUBGCP2, BAG3, SLC35D4, SDR42E1, NKX2-6, TRAF3IP2, LARP7, MEF2D, TNIP1, AHNAK, CHN2, ADA, YWHAG, PRDM16, UBR4, CFAP95, SPARC, EGLN1, RAPGEF1, TCEANC, RAPGEF4, SERPINB8, KLF6, PALM2AKAP2, MXD1, TOMM20, PTRH2, PLEC, SH3BP5, TXNL1, ATXN1, BCLAF1, SLFN12, TUBB3, SREBF1, PLAU, EPAS1, ANXA11, WASF2, HRH1, LDLRAD4, USP48, EPS15L1, UNC13B, ODAD3, LTBP2, RHOB, FLNB, NDUFAF3, STEAP1B, GAB1, PEF1, KIAA1217, TRIB2, RNASEH1, RERE, CD59, KLHL40, SIAH2, MAD2L1, SIGLEC9, EEF2K, SYT11, KRT80, DEAF1, UBC, CREB3L2, LMNB1, ZBTB18, TSPAN14, BIN1, GORASP2, TANC1, CDH13, PRKCE, IRAK2, MTAP, SPOP, COL13A1, MBD6, ATXN2L
